Paper: PMC6240145 (part 6 of 16)
Gene lists read by software from the paper's tables and supplementary files (Rummagene). Names were converted to human gene symbols, whatever the organism studied; row order is not kept.

Column: EC-18-0329-s002.xlsx-OB_miRNA_targets-Unnamed_8
Caption: Supporting Data 1
Genes (1878): TUSC2, PNMA1, FAM120A, POLR2B, STYX, KLHDC3, EGR1, SOBP, FZD6, MEX3D, ANKRD52, RAP1B, NCKAP1, ATP13A3, TFAM, TAOK2, THADA, TRIB2, CRK, CENPQ, VKORC1L1, NUCKS1, POLDIP2, STK11, PPM1B, SUPT16H, EIF4A2, DNAJC10, LY75, ZNF106, CTSS, SESN3, WNK1, SCD5, FMNL3, ZNF385A, MAPK1IP1L, FKBP7, RORA, PSMA3, TULP4, VASP, ANKRD29, TEX30, LNPEP, MOSPD2, DDX39B, COG5, PKIA, MAT2B, TOPORS, SLC39A6, USP28, CALHM5, LTBP1, C3orf38, HAS2, MED17, CDC37L1, RND3, SREK1, CEP120, ZYG11B, ARMC8, AP3D1, LHX4, LTAP1, NLK, CDC42, CELF1, BCL10, SMU1, EP300, RBPJ, ZNF292, RNF149, RNF24, OTUD1, ARL13B, MKKS, PPIL2, RBBP6, UBR4, F11R, TRIB1, PCMT1, PAK1IP1, ANKRD13C, NIPBL, KCNC1, SMOC1, MIOS, SPAG1, FCHO2, EIF3E, LINS1, TEX10, RAB18, DAZAP2, ACTR1A, NABP1, SPART, MYCL, CDR2, LAMTOR5, ASAP1, REEP3, ZNF562, POGK, CD46, SLC35A1, ABHD10, ZNF19, ZNF143, RASD1, REST, TIPIN, NDRG1, NAP1L1, EAPP, TBCEL, DNAL1, ESRP1, NPM1, PDK4, APPL1, NBL1, LAMA3, DPY19L3, PEX5L, ADD1, GRWD1, PSMB4, COPS2, PXYLP1, DPP9, MARCHF7, MIER3, VCPKMT, ARFGEF2, NARS1, LYST, PPP3CC, TXN, PLXNA1, AKAP10, YTHDF2, ELK4, TNKS2, CAMTA1, KLHL2, CCNT2, AEN, PCCB, NRAS, LEPROT, CAMSAP2, CITED2, SHROOM3, TTC9, NAA50, NCAPD2, SGPL1, ARPP19, YPEL1, FOXB1, HOXA6, SYAP1, FLAD1, UBE2J1, HECTD2, OPRK1, TRPC4AP, HTT, MKNK2, PDPR, BAMBI, EPM2AIP1, FASTKD2, TBC1D2B, ZYG11A, OSTM1, TEAD3, EPS15L1, PKP4, TUBD1, ZNF28, PURA, B3GAT1, FAM222B, VPS25, PPM1A, LRIG1, CEP97, SSR1, FBXO21, NSUN2, OTULINL, KIF5A, DAAM1, STARD7, ANKRD50, TMEM181, FGF2, CBX6, ECT2, DEDD, TBCC, CBFB, SCD, FANCI, NACC2, UBE2W, SMC4, ALG13, LRP12, EXOC1, KAT7, B4GALT4, SMURF1, ENPP4, IKZF5, SYNCRIP, NDN, RBM33, SF3B1, APAF1, MSMO1, SOWAHC, MORF4L1, MDM4, ABCA1, MICA, KCNK1, SNX16, BMP8B, RMDN3, DNPH1, ZFP91, HEXIM1, FOXA1, CTSA, TAX1BP1, KLC1, ZBTB43, RASSF5, CORO1C, AFP, PRR15, TMED8, SSH2, ABHD17C, RACGAP1, SLC52A3, CSNK1A1, DYNC1H1, RBMS1, ZNF398, ATP2A2, SETD2, SUMF1, CCNT1, SCO1, SPIN4, PLEKHO2, RAI14, GOLGA3, NSG1, SPECC1, XIAP, UBXN7, RUNX1, UNC119B, UTP23, IPO8, CYBRD1, USP30, GREB1, RUNX1T1, ZMYM2, ZNF121, OR52K1, SYTL4, SETX, BCORL1, CROT, KCNH8, GIPC2, MAGED2, CRTC3, DDX21, UBR1, HNRNPA2B1, DMTF1, HSP90AA1, SPRYD7, CSTF3, GPATCH2, PBXIP1, AKT1, MBOAT2, RUNX3, CDIN1, SDHAF2, BDP1, RBSN, ARL4A, RNF217, CKAP4, BTN3A3, ARCN1, ZBTB4, SLC4A7, PLAG1, ALG2, UGT2B15, CPNE1, DCTN4, TMEM200C, COIL, UBQLN1, ERC1, TRIM32, KCNN2, FHIP2A, ZNF264, EOMES, PIP4K2A, GDF11, SIPA1L2, TMBIM6, PPP2CA, MSH6, LGR4, MEA1, SBNO1, ADAMTS5, MVK, CD274, SLC7A7, JAK1, TXLNA, GALNT10, TSPAN12, CCDC137, STC1, TLR2, PRDM4, PPP4C, MKI67, CAMK2N1, USP46, KMT5B, POLR3G, BBIP1, TOLLIP, USP3, PGAP1, DNAJB9, SLC38A1, TNPO3, SERTAD2, DHDDS, PKD1, OXR1, CMTR2, PSMG2, PANK3, SMAD4, ZNF587, COMMD6, RNH1, AHNAK, UBN2, JCAD, FZD3, ATP1B3, ZCCHC4, FNBP1, RBM47, ATXN3, CDCA2, OCRL, APLP2, PM20D2, NAGK, FRMD6, CNST, PIK3AP1, EZH1, UBC, RPA2, ROBO1, FERMT2, APC, ATL3, METTL4, VCAN, AGPAT3, VPS13D, RNF2, CLIP1, SOD2, ZNF280D, WDR36, MAP3K2, NHLRC3, RNPS1, METAP2, BMPR2, ZRANB1, CHD2, SLC10A7, ARHGAP1, ANKRA2, TIMMDC1, TMEM267, HDIP1, CTSZ, BUD23, SLC30A1, AP2B1, GGA2, ZNF717, POC1B-GALNT4, SLC17A5, MED28, PTPN4, MCM4, MAST2, ARHGEF10, PCGF2, PRDX3, SEC14L1, DIP2C, UNK, GSPT2, GIT2, RIF1, PCNA, FOXK2, USP9X, KPNA3, UQCRQ, KDR, EFNB2, MOB1B, GRSF1, SLC25A5, GAPVD1, TENT5A, IFNAR2, PLS1, RIC1, C18orf32, CEP43, PIK3C2B, ZNF81, CBY1, CSNK1D, POU2F1, ADAMTS1, ATXN7L3B, ZIC5, UBE2Q2, NEBL, ABHD5, FAM168A, SLC29A2, EGLN3, ARHGAP35, ZBTB8A, HNRNPU, PIGN, FAF2, FOSL1, PTPN12, ZNF738, KIF5C, ZNF224, MKLN1, NFIC, KPNA4, VHL, C3orf70, BNIP2, MAPK8, APP, NFIL3, DUSP2, ATP9A, IFT22, H1-0, ZNF614, BEND4, PTP4A2, AIMP2, PXK, RPIA, ANKRD40CL, NAPB, C6orf120, GPR63, PRKAB2, HMGA2, RPS14, RPL7, TPR, ZNF326, SIK1, MORF4L2, CERCAM, CNOT6L, SLC5A3, UNC45A, SPECC1L, MAPK7, HVCN1, PTEN, JPH1, GAB1, SUSD6, GPBP1L1, HAUS8, KLF12, ZNF134, IRF9, MIDN, PELI1, CDC73, ATG16L1, FAM117B, IRF1, DDHD1, COA8, NMD3, VCPIP1, TBC1D24, VASH2, CD38, SERPINE2, PRMT3, TM9SF3, MFAP3, TRIP12, SLC24A2, F13A1, KIF2C, DAP3, ANKMY2, ZDHHC17, SLC67A2, RBM12, SCAMP2, SBSN, RTN4, GRAMD1A, FEM1C, ZSCAN26, LIPT1, KIF1B, MBD2, PER2, SFXN2, PPM1G, TAGLN2, SMAD5, KANSL1L, LIN54, MED13, ZNF461, DBT, TRIM8, FMN2, ZBTB39, SEMA3A, FEM1B, ANKRD9, TMEM209, INIP, LRRC8D, ANKRD16, GPRIN3, ALG9, FDX1, PKMYT1, LRRC58, SAMD12, RNASEH2B, DNAJB11, ZNF148, SLC22A3, KLHL20, TNFRSF21, RPL18, MASTL, SFMBT1, KDM1A, NFE2L1, TM9SF4, ZNF644, EIF5A2, TLCD3A, MTURN, SH3RF1, NDUFS2, IL6ST, ENPP5, STX12, SOX11, LRCH1, NKIRAS1, DDX23, ANP32B, ODR4, POLE3, JPT1, CTNND1, DCAF8, RSF1, C5orf24, DNAJB6, CCNI, TMX3, TNRC6B, DIDO1, RANBP2, TYW5, PIP4K2C, VLDLR, ZBTB12, CENPF, RNF150, CCND1, PARD6B, RETREG3, ZBTB9, SOCS5, HNRNPL, RNF4, UBE2E1, YWHAZ, ZBTB10, RAB8B, PDE4A, RFC3, DEF8, TAGAP, SFT2D2, KIRREL1, HIPK3, TMEM192, C2CD4A, CNOT6, RBP1, MAN1A2, STAT3, ZBTB18, MTDH, CAV1, KAT2B, DGKD, BSCL2, ZNF792, HOXB2, HIPK1, CCNF, TMEM214, SLC2A3, RPS6KA4, WDR26, PSMD12, PHTF2, PLEKHM1, FSTL1, FKBP3, SEC23IP, SSH1, MMS22L, ARMC1, TENT2, CENPI, LDLRAP1, TMCC1, ZNF827, PPP6C, SMC1A, TAB3, SKIDA1, TP53INP1, IFITM2, SEC23A, DEGS1, CNTNAP2, PHF10, AFF4, TET1, PWWP2B, CCDC47, MDM2, PLAA, EIF4E, SSX2, CENPM, HOXB3, CEP104, MZT1, MAP7, ZBTB5, KLHL15, SSX2IP, ZNF680, SPATA46, MCFD2, ZBTB7B, PPP3R1, KIF5B, CTBP1, FBXO46, SDCBP, GOLGA1, RAD21, RAB5B, LGALS8, ATAD2, CASP2, NRBP1, CCND2, GPR6, MACIR, VCL, PRRC1, NFIA, MRPL10, CLUH, ELOVL6, CNOT12, RBL2, MIGA1, ARHGAP11A, MEF2A, STK38, PKD2, SMG7, NETO2, NPAT, CDCP1, CSDE1, FAM135A, SPC25, MED12L, WDR37, PCYT1A, TIMCC, CNOT7, ESS2, MPHOSPH10, TMEM9B, TCF4, PDSS1, PCNP, SLC41A1, GPD2, MAK16, IFIT5, CRY2, LZIC, PAF1, SENP1, LGALS3, MAP3K9, HBP1, PAPOLA, NUDT19, RBM28, ARF6, JRKL, ZDHHC20, COMMD3, ZNF711, PCNX1, UEVLD, TMPO, HSPA1B, AQP4, COA5, GATA6, WIPF2, DPH5, NPEPPS, PRMT5, PLEKHB2, SAR1B, PRRG1, SOS1, FBXO3, PNISR, RNF138, ZNF138, STK35, PHF6, PLS3, IFI44L, SLC9A6, CALM1, RRAS2, MARK1, TNNI1, INSIG1, ZFHX3, MFN1, CLTC, RASL11B, CARD8, SQSTM1, MAP3K8, COX8A, ADNP, WTAP, RNASEL, DUSP8, ZNF850, C1orf198, ZNF202, RCCD1, RPS11, CDC40, MAPK1, CCNB1, TRMO, FBXW2, TXNIP, RAD23B, HP1BP3, VEZT, RNF103, FRK, HYCC2, CCDC71L, TENT5C, BBX, MRPL17, TAF6L, TDRD3, ZNF445, FBXO11, KLF11, BNC2, APOOL, UGDH, TMEM242, FBXL5, ARID4B, PKNOX1, DHX33, PTP4A1, BPTF, RBM12B, MTFR2, ZFYVE9, IER3, KIF13A, ZNF207, ADIPOR1, PTPRD, DCAF10, SLC48A1, PANK2, LUZP1, N4BP2, PRNP, SAMD10, YY1, IPO7, FAM167A, KLHL7, HNRNPA3, AMMECR1L, ETNK1, ZBTB7A, TNFRSF17, SHANK2, AHRR, SESN2, RHOBTB2, RTN2, TMEM123, PHIP, CSNK2A1, RNF38, MTPN, BCOR, KLHL9, HNRNPUL1, DERL2, CES2, MED13L, MOB1A, LITAF, TNRC6C, EIF4G3, NIPAL1, RAPH1, GKAP1, SIRAL2, NDST4, TBC1D9, SLC4A1AP, DCUN1D1, SHTN1, DHCR24, FNDC3B, VGLL3, F2R, NAPEPLD, IMPA1, AGL, GDI2, BTBD10, POLR2F, RRM2, HCFC2, THAP6, SALL3, CACHD1, SPOP, UHMK1, FAABTP, IGFBP5, KIAA1191, CD34, C2CD2, USPL1, TRAPPC10, AKAP5, DDIAS, RBM7, CCDC6, IRAK1BP1, SOCS1, WWC2, HUWE1, SH3PXD2A, DNM3, GIGYF1, BTG3, ANXA7, FBXO28, RABL6, EXOSC6, HELZ, NUP205, FXR1, ABAT, PDZD11, AKAP11, TAF7, WFS1, SDAD1, UBAP1, IRS2, CMKLR1, CCNG2, MPRIP, UBXN2A, ATP2B1, TBC1D30, HMGCS1, ZNF681, RAPGEFL1, MFN2, ZNFX1, ARMH3, DYRK3, YES1, ZBTB33, RP2, C6orf62, ZNF724, CLPTM1, RASSF3, CDKN1A, RNF128, CTDSPL2, DEPDC1, VPS13C, MITD1, PRKDC, OBI1, GTF3C4, CDC42SE2, MRTFB, PRRX1, NFAT5, CCNA2, BMP2K, NFE2L2, SH3GLB1, RLIM, NPLOC4, SLC39A14, GLO1, PTBP1, ZFHX4, SLC40A1, KDM2A, RAN, CELF2, SRSF6, ERO1A, ABTB2, RPS6KA5, SSR3, TNFAIP3, EIF4G2, ASF1A, SLC25A28, TRRAP, TOB1, WIPF3, PDPK1, ZNF502, CUL1, LAMTOR1, ZHX3, CRIM1, BAG2, HELB, MMADHC, SALL1, MED1, CIC, USP37, KMT2E, POU6F1, GRPEL1, MICB, PREX1, PGM2L1, GOLGB1, ABHD2, PDE7A, NR2C2AP, SULF2, ANKRD12, TSG101, MPZL2, RAB11FIP1, ZNF706, ARHGEF3, KLF3, EXOSC10, TTC19, NRBF2, CDCA7, MXI1, MOXD1, PPP1R12A, ELMO2, GTF2H3, PFDN6, MFSD8, STT3B, SIRT5, ANKIB1, STAU1, ZFYVE16, GNS, FGD4, NIBAN1, MAPK9, KIF23, MYO10, SUCO, SHLD3, ZNF394, ZBTB21, CDK2AP1, MATCAP2, ARL5B, TMEM127, PABPC4, SOX4, GBP3, SPAG9, PPP2R3A, POLQ, PRXL2C, OXA1L, TUBB4B, PYURF, SKIL, ZNF484, DNAJC13, BTG1, CPS1, EFCAB14, NID1, SYBU, AJUBA, SMYD5, ARID3A, NSD2, PIK3R1, CYB561D1, KANSL1, GOLPH3, OTULIN, AAK1, TSNAX, RNF34, TCERG1, DNAJC27, PSMB2, RSBN1, FRMPD4, PPP4R3B, HYOU1, DSTYK, NBEAL1, UNKL, PPARD, SIKE1, CRIPT, HPS3, PCMTD1, GSPT1, TPRG1L, NFIB, ASXL2, STRN, JMY, ARL4C, FJX1, YTHDF3, TSLIG2, COPS3, TAOK1, TRAPPC14, HMMR, USP32, ITM2C, SCML1, SLC36A4, BRAF, BACH1, PHF1, PRP4K, PUM2, SRCAP, NUP62, C9orf40, ZNF714, ZKSCAN1, CCPG1, RBBP7, SUFU, LCORL, DSP, MIER2, DOCK7, CLIP4, SCML2, EEF1G, SESN1, BYSL, MSL1, B2M, SYT4, GDF15, ACVR1B, IRS1, RAB10, ACTR6, SLC35A4, MTHFD1, KCMF1, MCL1, SEPHS1, TP53INP2, ATE1, ZNF473, RPL21, ZNF777, KMT2D, CHD9, URI1, MRPL51, ABCA3, SKI, TRIM3, CHAF1A, YOD1, AKTIP, CDKN2C, G3BP1, IGDCC3, MRPL43, ZNF12, PROSER1, NCOA3, RRAGD, CASP8, OTUD4, KDM6B, DMAC2, COL12A1, DYNC1LI2, DNM1L, GTF2A1, RAB9A, WDR4, ARAP2, SERP1, CAPN9, MACC1, TAOK3, EEIG1, ZNF592, PRRC2C, ZNF704, DNAJC28, PGAM5, ANAPC11, ZNF18, EPRS1, KLHL8, NR2C1, OTUD3, RTF2, DCTN6, EEF1A1, SEMA7A, MINK1, MTPAP, KIF14, ZBTB41, CD81, DDX6, ZBTB6, UBE3C, HUS1, CHD4, BRMS1L, MTMR1, HSPA1A, FKBP14, PHC3, NAA30, IQGAP1, SNX30, MAGT1, PEX13, ADAM9, CDC50A, UTP14C, GMFB, VEZF1, RPS6KA3, PABIR2, SLC38A2, SCAMP5, EMSY, SASH1, RGMB, MACF1, AK3, OTP, SLC39A9, FBN1, CHEK1, KAT6A, PPP4R2, UBE2B, AHCTF1, FARP2, FAM228B, ZFYVE21, AUTS2, RPL18A, CLOCK, STRN4, IFITM3, NUCLEOLIN, PDLIM5, ZNF622, CEP290, E2F7, BCL11B, MANBA, MARCHF6, PELO, LIMK1, RAPGEF1, LDLR, TNRC6A, WNK3, SUSD1, PRPF4, PPP1R3B, CALD1, PPP2R2A, TMEM138, FIGNL1, ATG2B, MAFG, NUDT3, RAB22A, COX10, NHLH2, LIMA1, MIDEAS, MAP1LC3B, ANKFY1, PTDSS1, FICD, CBX3, NTN4, PATE2, RORC, DENND5B, SPATA7, MYO5B, IFRD2, ZC3H4, EFNA3, BTN3A2, ORMDL3, CABP2, WDR33, SPEN, PABPC4L, XRCC2, UCHL5, GPR137B, LATS2, HNRNPR, PAM, SP4, PPP2R1A, TRUB1, CSRNP3, NNT, MCM3, ABCD2, SMG8, CBX7, TSPYL1, LIN7B, TRIP10, LTV1, SEMA4B, RAD18, UGCG, TMEM168, CDCA4, LYN, TXNRD2, CDC5L, EID2B, LMCD1, ZMYND8, CREB5, HNRNPH2, FEZ2, ZNF598, THAP1, TLCD4, FYCO1, TTF2, UBE2D3, MAP3K5, SLK, CASP7, PKN2, ITGB8, PFKFB3, ATP8B1, WDR82, DVL3, ATP6V1G1, ACIN1, ZFYVE1, RPRD2, ANTXR2, RB1, UBAP2L, SEMA6D, ABI1, UBE2G1, CWF19L1, SNAP23, RREB1, U2SURP, ELOA, HMGB3, LAMP3, YTHDF1, VAPB, ATXN7L3, TMEM64, CALU, KRT10, COX7A2L, CBFA2T2, GABBR1, ZNF880, CDC25A, SLAIN1, MAN2A1, PRKAR1A, TNFRSF10B, RBL1, STRIP1, NHSL3, FGL2, VEGFA, LARP1, FAM219B, RUFY2, HEG1, PFN2, SYNM, PTPDC1, CCT2, GIGYF2, ACAP2, CNOT4, CCSAP, WDFY3, MRPL24, CBX8, ZZEF1, RAP2C, RPP14, THOC7, MYC, KCNK2, IPO5, ADARB1, SLC7A1, ARL1, SPRY4, ZNF518A, FBXL3, TCF7L1, COL4A2, TRIM59, HMGCL, PPP1R15B, ADAR, TMEM33, MYLIP, TMEM25, ARHGEF6, SLC35F5, IQSEC2, SLC7A11, CERS6, SPCS3, PPP1R12B, PRAG1, ULK1, POPDC1, GAN, SLC71A1, RP1, VANGL1, RASA2, SNX25, AHR, IGF2BP1, CHRAC1, PRB1, ITPKB, H3C2, GPR137C, MBTPS1, UTP15, SACS, PSMB6, PREPL, CD2AP, ZFTA, PAFAH1B1, GPR176, PPP1R18, PHF12, TMED7-TICAM2, FURIN, STK17B, CDK17, ZNF236, GFPT1, SEMA4G, WDR48, MCF2L, PHLDA1, DDX5, S1PR1, KLHDC10, ZNF770, AGFG2, KLHL28, GNA13, ACD, EDNRB, RBM8A, CYP2U1, PI3, ENO1, ZNF43, S100P, LCOR, MRPL3, MTUS1, OSBPL8, NSD1, TPBG, CNOT1, LAMC1, PAK2, STX3, EHBP1, TCEAL1, OPA3, SMIM13, ZC3H18, CKAP2, AP1G1, TANC1, SOX5, VMA21, AGFG1, COQ10B, NUP42, KPNA2, FRMD4A, WAC, MAST4, RCAN1, TSC22D2, HIVEP3, WEE1, ARHGAP5, FOXD1, PHACTR2, C2orf69, PRKACB, FITM2, ASCC3, FOXRED2, CRTC2, CSGALNACT1, TMEM167A, GINM1, ZMPSTE24, DDX17, DUSP18, ASB1, SGMS1, CALCOCO2, MAP1B, RC3H2, DESI2, CLSTN1, PPARA, SLC36A1, CCDC50, SRPK1, OGFRL1, ANAPC7, LMTK2, TIA1, METTL14, ANO6, HMGXB4, CAPRIN2, PRKAR2B, KDM5B, CETN3, UBR3, KPNA1, PLSCR4, ERAP1, BTBD7, TMEM245, GNAI3, YBX1, PMEPA1, SNX9, PON2, NEFH, APPBP2, ZNF367, PSD3, BTBD3, IL17RD, UQCRFS1, IFNAR1, BIRC6, C1QBP, F3, PURB, PPTC7, ZNF322, EIF2S1, CDC6, TET2, TTPAL, DICER1, ADO, GPM6A, BRIX1, ATXN1, PRKAA1, PTPRA, ABHD13, EOGT, ZFYVE26, KANK2, BCL2L11, TSN, LASP1, CSTF2T, SDE2, CAPN7, KMT2B, AMFR, PPIA, MTR, RBM26, ASAP2, ABHD17B, BTRC, FAM171A2, UGP2, RYBP, ELK3, SLC16A14, APH1A, ARSJ, MTCL2, SHISA2, ZNF280B, KATNAL1, SEPTIN3, KLHDC9, RANBP6, KMT2C, TGFBR2, FBXO48, MKRN1, FRS2, PRB2, ABRAXAS1, RAB12, MYO19, CREBL2, ECHDC1, RUSC1, ZNF664, EPHA7, MLLT10, HAPSTR1, RHOC, MED7, DCTPP1, SGTB, ZNF875, MPLKIP, NR2C2, ARIH1, CRYBG3, ABL2, CBX5, SIPA1L1, FOXC1, GPR157, FBXO31, PRPF19, OGA, MATR3, FOXJ3, ING3, SLAIN2, PRB4, TES, STK40, PALLD, VTA1, USP16, FOXF2, CYP20A1, E2F1, ZNF146, RIT1, RIMKLA, FKBP5, GID4, NUP58, MFAP3L, FAM199X, E2F3, DST, ANKRD11, USP15, GPAM, PDE12, EPAS1, BRWD1, CD200R1, CAMK2N2, AREL1, ROCK2, LGALSL, FBXO22, MTERF4, NR2F2, COQ2, VPS72, PBX3, IPMK, PDHA1, NUBP1, P2RX4, JOSD1, KHSRP, NIPA1, CD164, PFKP, RSRP1, M6PR, LARS1, BOD1L1, KIAA0232, ZNF107, GNPDA2, CDV3, NCOA7, REV3L, FAM91A1, SACK1D, NACC1, RBM15B, NFATC2IP, TNIP2, WASF3, RRN3, LPXN, MAPRE3, GNG12, ACSL4, ARHGAP12, PIK3C3, PPP6R3, MAT2A, TBC1D20, MYL6, SLC9A1, USP31, CNEP1R1, POLR2H, NSD3, LAPTM4A, MSI2, GOLT1B, KLF10, CD109, B4GALT5, TNFAIP1, ADAT2, RO60, GPATCH2L, TSC1, KBTBD8, LMBR1, CHMP3, FGF5, CUL3, PCTP, RGMA, PTPA, ITCH, SLC25A36, GON4L, YIPF6, NEDD4L, CHD8, SNRPD3, ETV1, PLXDC2, DGKH, EIF3F, BTN3A1, SVIP, DHRS3, FAM117A, ICMT, YY1AP1, PTK2, ATG3, TRPS1, EPHA4, ZNF362, ADH5, NCAPH, GXYLT1, RBM34, SRSF2, JAZF1, ZNF217, NAA15, NUFIP2, MYBL1, MAGEF1, IGF1R, NIN, PRR14L, SRSF1, HSPA8, SAMD9L, OAS2, SLC22A23, POLR1E, ZC3H12C, CXCL8, SMAD9, ZNF337, FAM8A1, TGFBR1, DAB2, SAMTOR, NOTCH2, FAM169A, LRRC59, POGLUT3, REEP5, MAN1C1, BTG2, EIF2B2, MID1, SPOPL, PCNX4, PARD6G, ARRDC3, FBXO30, TBC1D17, CDK5R2, CFL2, GCNT4, XPOT, LRPAP1, NUP133, SERBP1, CREBRF, BMAL2, CTDSP2, ZCCHC2, RPS6KC1, MBNL1, MTF1, LRR1, ZNF800, RC3H1, CLIC4, CAPN15, BRI3BP, ZNF24, DYRK2, UBIAD1, MCM2, RPP30, TIPARP, PHAF1, BICD2, GGNBP2, FOXJ2

Column: EC-18-0329-s002.xlsx-OB_miRNA_targets-Unnamed_9
Caption: Supporting Data 1
Genes (1882): CD2AP, GMFB, ADAR, CDK2AP1, KPNA3, KCNC1, REEP5, EPHA4, COQ10B, C2CD2, IQSEC2, SPRYD7, TEAD3, CCND1, PARD6B, FCHO2, MID1, VEZT, PRDX3, GPR6, ABCA3, C3orf38, PLS1, CNOT12, C5orf24, ABHD17C, PTP4A1, ZYG11B, NDRG1, LIN54, RMDN3, SFT2D2, RNH1, ANAPC11, SNX25, CAV1, PRB4, ZNF280B, NKIRAS1, COMMD6, SPRY4, RNF149, GRWD1, SACS, STAT3, PRRC2C, ARHGEF3, PEX13, POU6F1, PSMB6, PPM1G, CNOT1, UTP23, MIDN, TOB1, RUNX3, SVIP, UNC45A, SREK1, NACC1, PRP4K, ELOA, SBSN, ASCC3, FBXO3, ZRANB1, ZNF717, ZNF12, DCAF10, KCNN2, EIF4G3, RYBP, KIF1B, NRBP1, PDLIM5, SLC39A9, SCD, ZNF81, RBM12, AAK1, MAT2B, ADIPOR1, UGT2B15, VCPKMT, DIDO1, CD200R1, MED13L, CERS6, COL12A1, RORC, LINS1, KIF5C, ATP6V1G1, TAF7, PKNOX1, LUZP1, PURB, EAPP, LTBP1, WDR26, FBXO21, PPP2R1A, ACTR6, DUSP8, ATP9A, ZNF326, KMT2B, LGR4, DST, NSG1, LDLR, SESN2, ZNF880, ADNP, ZNF280D, RNF4, TMEM168, ZNF264, UBQLN1, SLC40A1, CENPM, ARMC8, RHOBTB2, DYRK2, SLC30A1, ARHGAP35, DESI2, UBE2W, TRIM8, DHDDS, STK17B, DNAJB6, YTHDF1, SPCS3, SHANK2, HNRNPR, VHL, TRIB2, PRAG1, PRKAB2, TMEM209, BMP2K, YWHAZ, TIMCC, MPRIP, SLC35A1, KLC1, EIF3E, ZNF484, LHX4, SCML1, CRYBG3, AGFG2, FDX1, CNST, CRK, TSC22D2, AGO2, PAFAH1B1, SNRPD3, PUM2, ZNF398, ANTXR2, PPP4C, MAN1A2, RNF103, RBMS1, PRRX1, SLK, SEPTIN3, TNRC6B, INIP, KLHDC10, SLC35F5, GREB1, HBP1, TIA1, MOSPD2, WNK1, BAMBI, PHF1, NHLRC3, ZNF217, SPECC1, ALG13, TMEM245, TNKS2, STARD7, MSL1, SRSF6, CBX3, BYSL, CCNF, USP9X, RAPH1, FBXW2, DCTN4, PRMT3, SLC39A14, ROBO1, ATP2A2, EXOSC6, TSC1, BTN3A3, ZNF445, METAP2, PPP2CA, GOLGA1, SMIM13, SMAD5, PIK3C3, STX12, PLEKHB2, CDC37L1, MFN2, SESN3, SOWAHC, RAB5B, COL4A2, PMEPA1, SEMA6D, APAF1, CCDC50, MTERF4, GPM6A, KAT6A, SETX, HAPSTR1, SOX5, SCO1, APPBP2, DYNC1H1, B2M, RNF24, MTF1, BCL10, ZNF706, ECT2, MAST2, MFSD8, DDX39B, CD46, ZNF202, WIPF3, RRAS2, ALG2, TIPIN, MAP3K9, DHX33, POU2F1, PM20D2, MITD1, RCAN1, SLC4A1AP, CSNK1D, CEP104, GNA13, TMEM214, ATXN3, NMD3, CSTF2T, POLR2B, SH3RF1, STX3, TNFRSF21, PHTF2, HUWE1, NLK, PIK3R1, EEF1G, OTUD1, RAB8B, OGFRL1, SSX2, BPTF, SIPA1L2, CES2, PHF12, PDE7A, CALCOCO2, ZHX3, KDM6B, ZCCHC2, COPS3, CHAF1A, AKAP10, G3BP1, PAK2, KHSRP, BTN3A2, TSPYL1, CTBP1, ETV1, UNK, GNAI3, SDAD1, BTBD3, MIOS, BBX, MKNK2, MED17, HCFC2, MYO19, RAD18, ZC3H4, CCDC137, ABHD2, BRWD1, HDIP1, PHIP, ZNF143, AJUBA, KCMF1, CD109, ATE1, SPECC1L, POLR2H, GPR157, ZNF704, UGP2, ZNF207, KCNH8, YY1, OSTM1, FOXJ2, ARPP19, AGO3, CCDC6, CLPTM1, NRAS, CABP2, ZIC5, CRTC3, WIPF2, CMTR2, FAF2, DICER1, GPR176, PPP1R12B, FRK, ACTR1A, HOXA6, MAPK1, TMEM200C, ROCK2, CNOT7, NFIA, TMX3, TMPO, CAMK2N1, ATG2B, TLCD4, RAPGEF1, SIKE1, ZBTB8A, MACC1, CTSS, PRNP, LRP12, CBFA2T2, UBC, USP15, NUCLEOLIN, APLP2, IRS2, FICD, TMED8, ANKRD11, SERBP1, FBN1, FAM169A, TCERG1, DNM1L, PABIR2, MYO10, PNMA1, TBC1D17, MICB, SLC38A2, CASP2, HNRNPA3, HSPA1A, ITPKB, ESS2, ZMYND8, PER2, GAN, CRTC2, ZNF461, RBSN, MACF1, MAP1B, OSBPL8, MRPL24, SCAMP5, TAOK1, MAP1LC3B, RABL6, SKIL, HMGCS1, PRKAR2B, MTDH, BTRC, CSTF3, POLR1E, MBD2, KMT2E, PIK3AP1, VCL, PFKFB3, ZNF337, CREBL2, TFAM, PPM1A, EPM2AIP1, AHCTF1, CD34, ANO6, AKAP11, RAP2C, NETO2, SEC14L1, CORO1C, NRBF2, CTSZ, C1orf198, CASP7, TNRC6A, KBTBD8, CYB561D1, ARMH3, CTDSPL2, RPS6KA4, CEP97, KIF14, CBX6, NIPAL1, MASTL, ANKRD40CL, CBY1, RREB1, CDKN2C, GGA2, ATP8B1, PHF10, MFN1, ZFYVE1, WDR33, ZC3H18, GINM1, CAPN15, WDFY3, ERC1, NNT, NCOA3, TXN, TNRC6C, PRKACB, HECTD2, RNF138, FBXO31, MBNL1, PCNP, CELF1, UBE3C, TMEM9B, CENPI, CREB5, LRPAP1, P2RX4, PCTP, HOXB2, ELOVL6, DPH5, ASF1A, AGPAT3, DNAJB9, GLO1, SLAIN1, GCNT4, FBXO11, SYNM, PTPN4, ARHGEF10, RASD1, STRN, MBOAT2, NSD1, CDCA2, ZNF385A, ULK1, STK40, CRIM1, SUMF1, RHOC, DNAJC13, BNC2, GIGYF1, PAK1IP1, LMBR1, MAST4, NAP1L1, USP32, STK38, KIF23, POLE3, ZBTB18, COX7A2L, ZNF792, ASB1, RSRP1, SLC52A3, DCUN1D1, MPZL2, TMEM127, CSNK2A1, ZNF777, RND3, GATA6, STC1, CROT, PDSS1, SUCO, BTG1, CD164, RASL11B, EPS15L1, PDE4A, FZD6, SLC36A1, PTP4A2, CYBRD1, MRPL3, EIF4E, SMAD4, CEP290, NAA15, MEX3D, CBX8, FANCI, SKIDA1, GTF2A1, LIMK1, CITED2, ELK4, FOXB1, TMEM242, CBX5, CSDE1, EIF3F, MED13, OBI1, LATS2, SLC17A5, PABPC4L, USP30, UBR1, REEP3, C6orf120, RNASEL, BMP8B, RIC1, IMPA1, BICD2, SRPK1, GOLGA3, FBXL5, USP28, PLAA, GPATCH2L, RGMB, ENPP4, GID4, SMOC1, MED1, ABHD17B, ZNF850, PRXL2C, UQCRFS1, SMYD5, ADO, ZNF614, ANKFY1, TGFBR2, MAGED2, CIC, ING3, SPATA46, ZNF367, SLC39A6, PRKAR1A, HEXIM1, SULF2, NDUFS2, NHSL3, LCORL, AP1G1, ZFYVE16, HAS2, KAT7, CCNT2, AREL1, FIGNL1, MCM2, RGMA, FBXO48, FAM168A, BTG3, OPRK1, TAX1BP1, NSD2, UGCG, SERP1, ZBTB41, JOSD1, RUNX1, RPP14, AP3D1, SAMD9L, PPP1R3B, MTCL2, SRSF2, PPTC7, FKBP7, CMKLR1, CD38, SDHAF2, POGK, RBM47, ARHGAP1, EP300, MSI2, FOXC1, SLC5A3, LEPROT, MARCHF7, SIRAL2, RPS14, ZNF394, VPS13C, ZBTB33, ZFHX4, PRMT5, EEF1A1, ZNF28, FBXO46, SFMBT1, CLSTN1, HOXB3, FEZ2, VPS25, ELK3, BSCL2, RACGAP1, SIRT5, SNX30, AMFR, UBR4, INSIG1, TMBIM6, ZFTA, FARP2, PTEN, EFCAB14, USP31, HNRNPUL1, ZNF106, RPP30, YY1AP1, PDPR, NOTCH2NLA, ANKIB1, NIBAN1, RBP1, ASAP1, SP4, VCAN, PCNX1, PSMB2, SFXN2, THAP1, LDLRAP1, IFI44L, ENO1, APPL1, TNFRSF17, SAMD10, CEP43, FOXA1, CDC25A, STRN4, YTHDF2, TXNIP, B4GALT4, FAM8A1, ANKRD52, ASAP2, DEF8, LPXN, ZNF664, SLC10A7, PTPDC1, EGLN3, RBPJ, HIPK3, FXR1, CCNG2, SPEN, NPEPPS, HMMR, SEC23IP, RBBP7, CDC50A, ATP2B1, SERPINE2, ZDHHC17, DUSP18, NDN, MVK, WAC, ZBTB10, TIPARP, AK3, RBM33, FAM117A, STRIP1, ARL1, HVCN1, PDPK1, TNFAIP1, COPS2, SLC2A3, ZNF738, ARMC1, ARID4B, MAFG, AEN, YOD1, ATXN7L3, RBM34, EFNA3, HNRNPH2, UBE2B, DENND5B, TLR2, ZBTB12, ADARB1, RPS6KC1, BTBD7, HNRNPA2B1, OTUD4, VASP, DSP, FGL2, TNIP2, C18orf32, PAM, EMSY, ABHD13, F3, KPNA2, FOSL1, SAR1B, ZNF875, ITM2C, SEMA4B, SOX11, RTF2, CELF2, FAM219B, PDHA1, TAOK2, CBFB, ZBTB5, MAP7, ARID3A, DNAJC27, MYBL1, HTT, E2F7, RTN2, DCTN6, IRF1, ORMDL3, CACHD1, NCAPH, UTP15, KANSL1L, TSG101, WWC2, IFITM3, PSMD12, PXYLP1, TSN, ECHDC1, PSMA3, ARHGAP11A, GRPEL1, FURIN, MZT1, MMS22L, IFIT5, ZNF107, IL6ST, PARD6G, WEE1, PELI1, KLHL8, SLC29A2, AKTIP, KMT5B, TAOK3, UQCRQ, MXI1, RFC3, CHD2, RPA2, MATR3, RPIA, VAPB, PPARD, FKBP3, ZFP91, TMEM123, SGTB, OTULIN, LRRC8D, ANKRD13C, XPOT, MMADHC, ARL5B, PPP6R3, ASXL2, TSLIG2, NIN, FASTKD2, AP2B1, BIRC6, BRI3BP, PPM1B, MTPAP, ZBTB7A, TANC1, NFAT5, EHBP1, SLC25A36, CCNB1, SIK1, HUS1, TTC9, ABRAXAS1, B4GAT1, PREPL, M6PR, MTR, VPS72, TTF2, TRPC4AP, UBE2Q2, NFIB, FBXO22, FGF5, IPO7, FEM1C, ZNF236, ZNF827, PCNX4, TXLNA, KDM5B, ANKRD16, POLR3G, IPMK, GDF15, PRKAA1, BCL2L11, UBAP2L, UBR3, C2CD4A, VCPIP1, KLHL20, MTHFD1, MYLIP, PSMB4, ZNF587, VEGFA, STAU1, URI1, MKKS, PTK2, DAP3, CDIN1, NEFH, KLF10, FAM120A, STK35, FNDC3B, TENT2, FKBP5, MCFD2, ZC3H12C, THOC7, SERTAD2, ICMT, ETNK1, LASP1, SLC22A23, AGFG1, MAPK9, TRAPPC10, GPRIN3, SGPL1, CSGALNACT1, RNASEH2B, PLXDC2, RSF1, FAABTP, KPNA1, KDM2A, BOD1L1, SMC1A, IGFBP5, ADAT2, MED28, TMEM192, ADAMTS1, SCAMP2, FMNL3, CHMP3, HNRNPL, DDX21, YPEL1, ELMO2, IRAK1BP1, ZNF800, E2F1, TNFRSF10B, TUBD1, ZNF592, DIP2C, FAM199X, VGLL3, ZDHHC20, TRIM32, HSPA8, TCEAL1, RPS6KA3, OGA, DNAJC10, PTPN12, CASP8, MAPK8, RPL18A, MAPK7, N4BP2, STYX, DPY19L3, EIF5A2, RIT1, IPO8, GOLT1B, MRTFB, DEDD, ITGB8, MTMR1, GTF3C4, RBL1, ADD1, ACD, POLDIP2, SLC9A6, SRCAP, VASH2, ZNF680, ATP13A3, ZBTB43, AQP4, NIPBL, WDR82, GABBR1, ABHD5, PPP1R12A, KDM1A, HAUS8, LAMA3, SLC16A14, GDF11, USP3, DNM3, CDK5R2, GAPVD1, UBIAD1, RBM15B, JPH1, IGF1R, SYNCRIP, TRIM3, IER3, CAMSAP2, ARFGEF2, MED12L, UBE2G1, ZNF134, TRIB1, PIP4K2A, OTULINL, UBE2D3, CDC5L, GIGYF2, TET1, PDZD11, ZMYM2, PRB2, MRPL51, HMGA2, THAP6, TMCC1, TRIP10, CCSAP, OTP, NAA50, CHRAC1, KLHL15, LRRC58, NUDT3, FAM171A2, TGFBR1, UBXN7, ZFYVE26, USPL1, OPA3, DSTYK, MORF4L2, MYO5B, JAK1, RC3H2, PIGN, SMG7, DEPDC1, NUP58, MACIR, GALNT10, AGO1, BTBD10, PRDM4, MLLT10, FAM117B, FAM167A, CCT2, C9orf40, CDC42SE2, JAZF1, CCDC47, TAB3, NAA30, PDE12, CCPG1, DDIAS, PHC3, PAPOLA, FEM1B, CALHM5, H1-0, DMTF1, JMY, DDX23, SLC25A5, OCRL, C3orf70, PTPRD, BCOR, ZNF362, C2orf69, KPNA4, ACIN1, PLSCR4, TMED7-TICAM2, SLC67A2, BRAF, ATXN1, OAS2, GRAMD1A, GRSF1, ANKMY2, SOX4, CHD9, PREX1, PALLD, MSH6, POGLUT3, PI3, ARRDC3, CUL3, SPOP, F2R, TRIP12, RP2, SDE2, YES1, PLS3, WFS1, GPATCH2, SESN1, KLHL28, TUBB4B, YTHDF3, B4GALT5, EIF4G2, RPS11, PKIA, ANP32B, ANKRD9, MANBA, UTP14C, LARS1, RIMKLA, NPLOC4, RAB18, ZSCAN26, MAT2A, UEVLD, ZNF473, APC, FMN2, SMC4, CDCA4, SH3GLB1, HP1BP3, FRMD4A, AUTS2, PANK2, PKP4, PFKP, GNG12, IFRD2, DAB2, ARCN1, TRMO, IQGAP1, MARCHF6, KIF13A, FBXO28, PFN2, NFE2L1, LGALS3, DCTPP1, AIMP2, NHLH2, DAZAP2, SEMA3A, FOXD1, UCHL5, PKMYT1, ITCH, SSX2IP, CDKN1A, CDV3, CCND2, RAI14, VPS13D, PHLDA1, MAPRE3, CPS1, ABCD2, VTA1, BEND4, FOXK2, U2SURP, EIF2B2, MAP3K2, ZNF121, ZNF711, SDCBP, METTL14, FOXRED2, SPATA7, IGDCC3, ZNF18, APOOL, PELO, FRMD6, SLC4A7, NSUN2, SHLD3, LIPT1, SLC38A1, DDX5, CDCA7, KIAA1191, ZNFX1, EGR1, SNAP23, TAGAP, GIPC2, THADA, AKT1, PRR14L, USP46, MSMO1, PCYT1A, REST, UBXN2A, PCMT1, FGF2, SEPTIN2, LGALSL, TET2, PXK, ARHGAP12, MIER3, PDK4, SH3PXD2A, CLTC, CHD8, DOCK7, CCNT1, CETN3, NUFIP2, RNF217, MORF4L1, SHISA2, CSNK1A1, RIF1, MAPK1IP1L, ADH5, DCAF8, NR2C2, TULP4, FGD4, FBXL3, ANAPC7, TP53INP1, NDST4, BAG2, RUSC1, SUFU, RBM28, SLC7A1, PANK3, IRF9, SLC9A1, NEDD4L, SLC24A2, CNOT6L, MKLN1, CNEP1R1, CRY2, CD81, SGMS1, LCOR, KATNAL1, RORA, MAK16, RTN4, NR2C1, TAF6L, EOGT, MAGT1, SUSD6, PBXIP1, MIGA1, PYURF, YBX1, RAPGEFL1, SPIN4, TNPO3, GPR137B, ALG9, BRMS1L, C1QBP, EID2B, PPIL2, SEC23A, KLF3, MFAP3, TRAPPC14, PTBP1, AKAP5, USP16, ABAT, POC1B-GALNT4, CERCAM, LAMC1, FAM228B, MIDEAS, ZNF224, IRS1, RSBN1, ZMPSTE24, LZIC, UBAP1, C6orf62, ABI1, RASSF3, DUSP2, PTPRA, XIAP, ENPP5, ZFYVE21, SALL1, MCM4, PLXNA1, SYT4, NAGK, RC3H1, PATE2, GGNBP2, RB1, FHIP2A, RBM12B, CHEK1, TSNAX, TCF4, GOLGB1, PAF1, KANSL1, BNIP2, LY75, SLC36A4, CTDSP2, CLUH, NFIC, KIRREL1, TIMMDC1, HELB, ARAP2, PBX3, KANK2, SAMTOR, CAPRIN2, MDM2, CDC73, PGAM5, GPR137C, LRR1, GPAM, HIPK1, KMT2C, TBC1D9, MAN1C1, SRSF1, TNNI1, FYCO1, F11R, NUDT19, SSH1, PRB1, UGDH, TMEM181, COX10, NBEAL1, DMAC2, EIF4A2, KLHDC3, PROSER1, POLR2F, PKD1, CDK17, PPP2R2A, DDX17, BCORL1, OXA1L, ZNF518A, CARD8, WDR37, HELZ, ZNF502, TBC1D30, ARIH1, CBX7, SUSD1, ZNF138, PPP1R15B, IPO5, CKAP4, GTF2H3, RUFY2, HMGXB4, PLAG1, COQ2, SAMD12, FBXO30, PCMTD1, TM9SF3, AHRR, RLIM, NIPA1, ANKRD29, TUSC2, KLHL2, VMA21, LYN, KIF5A, CDC42, EPAS1, RASSF5, COIL, TM9SF4, NARS1, LRCH1, SALL3, DHRS3, PABPC4, PCNA, FZD3, SLC7A7, DDHD1, CAPN9, RCCD1, TMEM64, CXCL8, ZNF770, CENPF, RNF128, ZNF148, CPNE1, ZNF19, SLAIN2, IGF2BP1, FOXF2, FLAD1, KLHL9, PWWP2B, ANKRD50, EDNRB, NCKAP1, DHCR24, RNF2, SSR3, SCD5, CCNA2, ARL13B, CKAP2, AHNAK, RRM2, LTAP1, KIF2C, PNISR, ADAMTS5, TCF7L1, GPD2, SMURF1, PGM2L1, MINK1, NAPEPLD, SYAP1, MARK1, APH1A, GBP3, TMEM167A, TP53INP2, GPBP1L1, NAPB, BRIX1, HSPA1B, METTL4, NUP133, PIK3C2B, RAB22A, MYC, SF3B1, KCNK1, WTAP, CNOT6, MPHOSPH10, CD274, PPP2R3A, TBC1D20, MKRN1, HEG1, SLC25A28, GIT2, RETREG3, TENT5A, RAB9A, FOXJ3, PPP3R1, IFNAR1, SLC41A1, LRIG1, IFT22, VANGL1, ATAD2, CYP20A1, NUP62, MED7, ARHGEF6, EXOSC10, E2F3, SLC71A1, CYP2U1, MCF2L, LIN7B, GOLPH3, TDRD3, PEX5L, KLHDC9, SOCS1, PHAF1, OTUD3, COA5, SYTL4, OR52K1, RNF34, BCL11B, LAPTM4A, NPAT, CAMK2N2, SPART, GON4L, PURA, WASF3, RUNX1T1, SETD2, SKI, TLCD3A, SIPA1L1, EFNB2, KDR, WDR4, ARF6, BMPR2, LTV1, CLIP1, CALD1, DGKH, YIPF6, ZNF146, NUP42, MRPL17, LNPEP, KLHL7, OXR1, MBTPS1, HIVEP3, AFF4, PFDN6, ZNF24, UNC119B, HNRNPU, MCL1, LMCD1, DGKD, PHACTR2, TBCEL, RAN, POPDC1, RAD21, BACH1, RPL18, RPS6KA5, FSTL1, GNPDA2, COG5, POLQ, ABCA1, PLEKHM1, CDR2, UBN2, GFPT1, STK11, CENPQ, CRIPT, CAPN7, TTPAL, RBM7, PRKDC, COMMD3, CTNND1, IKZF5, MRPL10, BUD23, TMEM25, EZH1, ACSL4, FAM135A, ABTB2, EIF2S1, EOMES, NUBP1, ATG3, CCDC71L, BTN3A1, CAMTA1, PCGF2, MTURN, USP37, AMMECR1L, VLDLR, ARSJ, DVL3, RNF150, TBC1D24, MARS1, RNPS1, MRPL43, MATCAP2, SQSTM1, MOB1A, RNF38, SHTN1, ZBTB6, DBT, NPM1, ARHGAP5, SNX16, RO60, RANBP6, SSR1, DNAJB11, RPL7, ZNF622, AHR, TBCC, SPAG1, S1PR1, EPHA7, RAD23B, MOXD1, MKI67, LITAF, DPP9, F13A1, LARP1, PPP4R3B, NUP205, GKAP1, COA8, ESRP1, TMEM138, GNS, FRMPD4, NEBL, CWF19L1, SEPHS1, MDM4, TRPS1, RAP1B, PRRC1, XRCC2, RAB11FIP1, CALU, RBL2, PPIA, GARS1, CFL2, CSRNP3, LAMTOR5, CREBRF, PSD3, PPP4R2, NACC2, ZFHX3, PRRG1, NFATC2IP, ZNF562, TSPAN12, SNX9, RRAGD, ANXA7, STT3B, MOB1B, VKORC1L1, ZBTB4, PKN2, MEF2A, MPLKIP, ARL4C, MTUS1, ACAP2, JCAD, SLC22A3, PLEKHO2, PCCB, HSP90AA1, MTPN, APP, EXOC1, SLC35A4, KIAA0232, FRS2, PON2, ZYG11A, PTPA, CUL1, WDR36, CALM1, MTFR2, KLF11, MAP3K8, RPL21, FAM222B, TRRAP, SENP1, TMEM267, BDP1, RBM8A, PIP4K2C, KCNK2, HYOU1, ANKRD12, PPP6C, NFE2L2, PPP3CC, TRIM59, NABP1, MICA, LMTK2, FNBP1, GAB1, AGL, ZCCHC4, NR2F2, TTC19, RP1, SASH1, ZKSCAN1, TXNRD2, PKD2, JRKL, SPAG9, MAGEF1, DAAM1, TES, ERO1A, LAMTOR1, MIER2, SUPT16H, TOPORS, ZNF681, WNK3, UHMK1, ARL4A, SACK1D, GSPT2, DDX6, UNKL, SPC25, SHROOM3, EEIG1, HMGB3, MYL6, ATL3, ABL2, MEA1, CLIC4, SLC48A1, RAB12, HMGCL, DYNC1LI2, FJX1, RPRD2, SEMA4G, TYW5, TOLLIP, PPARA, ODR4, ZNF724, GXYLT1, SMU1, CCNI, CDCP1, ATG16L1, UBE2J1, SOBP, CNOT4, B3GAT1, CTSA, RBM26, PPP1R18, LGALS8, HPS3, BBIP1, VEZF1, TBC1D2B, IL17RD, SYBU, BMAL2, NTN4, ZNF644, COX8A, PGAP1, FKBP14, TAGLN2, CNTNAP2, DYRK3, NCOA7, SMAD9, RASA2, KMT2D, ZNF598, NUCKS1, MAP3K5, NSD3, SOS1, KLF12, EPRS1, PRPF4, ACVR1B, ZNF43, BTG2, MYCL, IFNAR2, RANBP2, NCAPD2, AFP, JPT1, RAB10, HYCC2, MAN2A1, TMEM33, NOTCH2, LYST, DNAL1, KRT10, IFITM2, SSH2, REV3L, TEX10, NID1, NFIL3, ZFYVE9, PTDSS1, RBBP6, SPOPL, ZBTB39, RRN3, ATXN7L3B, SCML2, CLOCK, CDC6, CLIP4, WDR48, KAT2B, ADAM9, ZZEF1, MCM3, GDI2, KIF5B, DEGS1, GSPT1, GPR63, CDC40, DNPH1, ZBTB21, SOCS5, TNFAIP3, PRPF19, TPBG, LRRC59, PSMG2, PHF6, ZNF292, CEP120, CHD4, SLC7A11, FITM2, TRUB1, UBE2E1, PRR15, FAM91A1, TENT5C, DERL2, ERAP1, NR2C2AP, TPR, LIMA1, SBNO1, S100P, ZNF322, FERMT2, TPRG1L, ANKRA2, SEMA7A, MFAP3L, TEX30, ABHD10, ZBTB9, ZNF714, ZBTB7B, ATP1B3, DNAJC28, LAMP3
